Source: Rummagene, which extracts columns of genes from supplementary tables. Genes are given as human symbols even where the study used another organism, and not in the table's order.

Genes (5): IL11RA, IL1B, IL20RB, IL32, IL6
Column: ijmsv17p0953.nxml--Gene
Caption: miR-19 overexpression were determined by comparing the gene expression profiles between miR-19- and vector-expressing A**5**  Differentially expressed interferon-regulated genesC3GBP1IFRD1IRF9IFNGR1IRF1IRF7IFI16IFITM2PSMB10IRF9 /// RNF31IFI35PRKRAIFI6IFIT1IFIT3PSMB9PSMB8IRF2BP2C1RLC5

Genes (20): C1RL, C3, C5, GBP1, IFI16, IFI35, IFI6, IFIT1, IFIT3, IFITM2, IFNGR1, IFRD1, IRF1, IRF2BP2, IRF7, IRF9, PRKRA, PSMB10, PSMB8, PSMB9
Column: ijmsv17p0953.nxml--Gene_symbol

Paper: PMC7163354
